Paper: PMC10793466
Source: Rummagene, which extracts columns of genes from supplementary tables. Genes are given as human symbols even where the study used another organism, and not in the table's order.

Column: media-1.pdf-5-Table_S2_Proteins_encoding_WWE_domains
Genes (5): DTX2, RNF146, TRIP12, DTX4, DTX1

Column: media-1.pdf-6-Unnamed_0
Genes (5): PARP14, PARP12, DDHD2, HUWE1, PARP11
